Gene lists read by software from the paper's tables and supplementary files (Rummagene). Names were converted to human gene symbols, whatever the organism studied; row order is not kept.

Genes (8): GAPDH GFAP JUN L1CAM MPZ NCAM1 NGFR SOX2
Column: 41419_2025_7543_MOESM2_ESM.xlsx-S8-Supplementary_Table_S8

Paper: PMC11950304
